Paper: PMC9163327
Source: Rummagene, which extracts columns of genes from supplementary tables. Genes are given as human symbols even where the study used another organism, and not in the table's order.

Column: 42003_2022_Article_3495.nxml--Primers
Caption: Expression data was normalized to RPL13A. qRT-PCR primer sequences are listed in resource Table **2**  qRT-PCR primer sequencesHumanRPL13AINHAVEGFENGTGFBR3INHBAINHBBARNTMouseChIP PrimersINHA HRE1INHA HRE 2
Genes (8): ARNT, ENG, INHA, INHBA, INHBB, RPL13A, TGFBR3, VEGFA
